Paper: PMC8971656
Gene lists read by software from the paper's tables and supplementary files (Rummagene). Names were converted to human gene symbols, whatever the organism studied; row order is not kept.

Column: Data_Sheet_1.docx-1-Gene
Caption: lupus nephritis (39), MS (40–42), psoriasis (43), Behçet's disease (44), and IBD (45, 46) (**Supplementary Table 2**)  Click here for additional data file
Genes (11): IRF5, SFTPD, IL4R, STAT4, CXCR5, IL12A, MBL2, TNIP1, IL10, TNF, BLK
